Paper: PMC11800593
Source: Rummagene, which extracts columns of genes from supplementary tables. Genes are given as human symbols even where the study used another organism, and not in the table's order.

Column: 12912_2025_Article_2787.nxml-Table_1-No
Genes (7): BAG6 C6orf47 CLIC1 GPANK1 MSH5 PRB3 WHR1
